Paper: PMC11848604
Gene lists read by software from the paper's tables and supplementary files (Rummagene). Names were converted to human gene symbols, whatever the organism studied; row order is not kept.

Column: ADVS-12-2413759-s001.docx-2-Antibody
Genes (10): TP53, SOX9, TSG101, MDM2, HMGB1, GOLGA2, CD63, MMP13, IL6, CD9
